Paper: PMC3287831
Source: Rummagene, which extracts columns of genes from supplementary tables. Genes are given as human symbols even where the study used another organism, and not in the table's order.

Column: 1753-6561-5-S9-S108.nxml--Selected_gene
Caption: of procedure 2, group MCP does perform SNP selection within selected genes (see Table **3**)  Genes and SNPs selected by group ISIS procedure 2 (group MCP with AIC) for the low noise dataFLT1LRP1B*KDRPRR4*ARNTVEGFAHIF1AC20ORF26*VNN3VNN1BCHESIRT1SREBF1VLDLRPDGFDGCKRLPLPLATVWFOR1Q1RARB
Genes (19): OR1Q1 GCKR PLAT HIF1A ARNT SREBF1 VLDLR VEGFA FLT1 BCHE KDR PRR4 RARB VNN1 PDGFD LPL LRP1B VWF SIRT1
